Gene lists read by software from the paper's tables and supplementary files (Rummagene). Names were converted to human gene symbols, whatever the organism studied; row order is not kept.

Genes (33): FTCD, DDX3Y, APOD, IGFBP1, TNNC1, MYH1, SCN8A, RGS9, UCP3, SLC17A3, TMEM59L, STXBP5L, SLC6A15, GNAL, USP9Y, HOXD4, GABBR1, EPYC, DBP, RGS7, PPP1R3A, ADM, COL27A1, CGA, AMPD1, RAB3C, NRBP2, ARHGEF19, SCN9A, RGS2, DOCK6, CYP7A1, CATSPER2
Column: 12864_2016_Article_2400.nxml--Gene_symbol
Caption: the three experiments as shown in Fig. 5-(d). As a result, high correlation coefficients (0.4**3**)  Comparison between qRT-PCR and RNA-seq results for the 33 sexually dimorphic genes significantly detected using M2ADMAMPD1APODARHGEF19CATSPER2CGACOL27A1CYP7A1DBPDDX3YDOCK6EPYCFTCDGABBR1GNALHOXD4IGFBP1MYH1NRBP2PPP1R3ARAB3CRGS2RGS7RGS9SCN8ASCN9ASLC17A3SLC6A15STXBP5LTMEM59LTNNC1UCP3USP9Y

Paper: PMC4728830
